Paper: PMC7084279
Source: Rummagene, which extracts columns of genes from supplementary tables. Genes are given as human symbols even where the study used another organism, and not in the table's order.

Column: ijms-21-01766.nxml--Gene_Symbol
Caption: (Figure 4). The results and parameters from the PPI topological analysis are listed in **Table 1**  Topological analysis of the PPI network of the 23 genes shared by Uncaria alkaloids, AD and hypertension. Data were ranked by degreeMAOAACHEBCHEDRD2HTR1AHTR2AADRA2BADRA2CADRA2ACYP3A4ALBCYP2D6ADRA1DADRA1BADRA1ACYP2C19CHRM2CHRM4CHRM5CYP1A2DRD1PPARGPTGS1
Genes (23): ACHE, ADRA1A, ADRA1B, ADRA1D, ADRA2A, ADRA2B, ADRA2C, ALB, BCHE, CHRM2, CHRM4, CHRM5, CYP1A2, CYP2C19, CYP2D6, CYP3A4, DRD1, DRD2, HTR1A, HTR2A, MAOA, PPARG, PTGS1
